Source: Rummagene, which extracts columns of genes from supplementary tables. Genes are given as human symbols even where the study used another organism, and not in the table's order.

Genes (9): CDH13 PKP2 LRRC1 NECTIN1 CDH6 CDH3 CDH7 NECTIN3 CDH12
Column: fcell-08-581331.nxml--Gene_symbol
Caption: in brackets indicate the number of genes included in each class (see also Tables 3–**5**)  Mean microarray expression levels of the genes contained in the PANTHER cell-cell adherens junction category shown in Figure 6ACDH3PKP2LRRC1CDH12CDH7PVRL3PVRL1CDH13CDH6

Paper: PMC7661475
